Paper: PMC4585852
Source: Rummagene, which extracts columns of genes from supplementary tables. Genes are given as human symbols even where the study used another organism, and not in the table's order.

Column: srep14364-s2.xls-S1-Unnamed_1
Caption: Supplementary InformationSupplementary Tables S1, S2A, S2B, S3, S4
Genes (370): DUSP12, EIF2S2, REPIN1, ZNF800, SF3B4, NAP1L4, NOL10, SRSF1, ZIC3, HELZ, RBMY1E, PNO1, SRSF10, ZNF513, ZNF678, YY2, ZNF789, SNRNP40, MRPL45, RPL5, RBM41, ZNF644, EIF2AK2, AGO1, ZXDB, ZFP69B, MTF1, TRNAU1AP, DAZ2, C4BPA, LIN28A, TRIP6, MBNL3, ZNF511, TARDBP, ISG20L2, RPL23, PRRC2C, PPIE, MKI67, GNL2, YTHDF1, FMR1, UBA1, TMEM63A, NKRF, RPL22, AATF, ZNF41, RBMY1B, LRRC59, DHX8, ZC3HAV1L, SNIP1, RTCA, SLC25A5, SPEN, ZNF212, ZXDA, EIF4A3, ZNF711, IKZF3, PHF6, ZNF3, FUBP1, HDGF, SYF2, ZBTB40, TAF15, S100A16, RPL10, ZNF282, UNK, EXOSC10, ZNF684, CSRP1, HNRNPH2, ZNF75D, DDX27, SRRM1, ZNF691, PRDM16, RRP8, YBX1, S100A4, DDX3Y, FLNA, MRM1, AGO3, HTATSF1, SRSF9, SRSF4, DDX53, ZBTB48, SETD1B, RBFOX3, GPATCH2, ZFP69, WDR43, HADHB, ZBTB8B, UTP25, ADAR, ZNF687, SFPQ, ZFP36L2, SSBP1, MKRN1, MRPS23, EFTUD2, CHTOP, LAS1L, NOP2, SRSF2, ACAA2, PUM1, MECP2, ZBTB37, ZNF532, FSAF1, HSPA8, PTCD1, TDRKH, ZNF786, RPL27, RBM8A, MSI2, DHX57, GLIS1, NVL, ZNF384, PARP12, YTHDF2, MEX3C, YARS1, HNRNPLL, MRPL27, RBM3, RBM34, DHX58, RC3H1, VEZF1, GLRX3, ZNF407, RNF113A, ZBTB42, POGZ, IFI16, TDRD9, EBNA1BP2, ZNF81, GRN, ILF2, HFM1, ZBTB18, ZBTB33, UTP14A, COA6, LUC7L3, PUM2, CSTF2, ZNFX1, ZNF341, PABPC1L2B, RBMXL1, GPATCH11, C1orf35, AKAP1, RALY, RBM12, DKC1, MEX3A, ZNF394, RPS21, RBMXL2, PABPC4, ZNF182, NOL11, ZNF674, ZNF652, ZCCHC8, ZBTB7B, GFI1, UTP11, HIVEP3, GPATCH8, SRSF7, ZC3H11A, ZRANB2, DDX59, TMSB4X, ZNF436, CPSF4, ZSCAN20, ZC3HAV1, ZNF467, PTBP2, LUC7L2, ZBTB44, TRIM25, ENOX2, DNTTIP2, THRAP3, KMT2C, ZNF449, DAZ4, RPLP0, ZNF648, TOE1, HNRNPU, CAVIN1, EIF2D, ZNF281, CCDC47, STAU1, KLF11, ZBTB46, ZRSR2, ZNF775, SP6, RBMX2, ZNF593, LIX1L, ELAVL2, ZNF683, CASC3, RBMY1J, DDX52, PABPC1L2A, GPATCH4, ZFX, OSR1, HUWE1, CBLL2, KLF8, DDX1, DAZ3, FAM120C, PHF20, KLF14, NONO, NOC2L, SF3A3, PRDM10, CEBPZ, RECQL5, TDRD10, ZBTB8A, GRB2, ZNF157, DDX3X, GSPT2, ZNF655, RPS4X, RBM39, ZC3H12B, ZNF398, TNRC6C, PRPF3, ZNF195, RBMXL3, GPATCH3, RBMY1D, PRDM2, ZMAT1, PKN2, GPKOW, TUT4, SND1, UBAP2L, CPXCR1, TRIM56, ZSCAN21, ZFY, PDIA4, RPL19, PSMD4, DDX5, HEATR1, ARL6IP4, ZNF214, RCC2, CDC42EP4, ZNF658, RBM10, ZKSCAN5, SLC4A1AP, ZNF516, PRPF6, C1orf52, SRRT, DAZ1, ZNF236, PLAGL2, ZNF275, NME1, MRTO4, CELF4, MRPL37, EIF1AX, PRDX1, RBM28, CPSF4L, OASL, RBMY1F, TSHZ1, FDPS, DDX42, MRPS15, SRP68, ZKSCAN1, MCTS1, RDM1, TPD52L2, CNOT4, CASZ1, RBMX, SNAI1, ZNF630, ZNF512, RBM33, ZBTB17, NCBP2L, IGF2BP1, SP2, PABPC5, UHMK1, ZGPAT, PCSK9, ZNF215, ERI3, MEPCE, ZNF326, RPGR, RBMY1A1, AGO4, ZNF783, HNRNPCL1, SRSF11, ZNF777, ZNF362, DAP3, MRPS7, ENO1, HNRNPR, CELF3, GNL3L, USP36, KLF17, ZC3H12A, ZSCAN25, SLC2A4RG, KHDRBS1, MSI1, ZCCHC17, ZNF746, RNPC3, ZBTB41, EIF4G3, RPS8, FTSJ3, UTP18, RPL17, ZNF512B, ELAVL4, ZNF425, ZNF202, PARP1, RLF, UPF3B

Column: srep14364-s2.xls-S2A-Unnamed_0; srep14364-s2.xls-S3-Unnamed_0; srep14364-s2.xls-S4-Unnamed_0
Caption: Supplementary InformationSupplementary Tables S1, S2A, S2B, S3, S4
Genes (92): CD9, NES, NBL1, IER5, CLTC, DEGS1, RPN2, RGS5, MICOS10, ACLY, CLK2, OTUD3, CDKN2A, FH, JUP, CD46, GNB3, ISG15, PPM1D, DNALI1, RRM2, IFI6, LGALS3BP, METTL18, TSHZ1, TRPC4AP, EPRS1, ZNF593, NUP205, ZCCHC17, CTNNBL1, KPNA2, BTG2, GAA, COPA, LAG3, CDK5RAP3, TSSC4, TRIM4, RIMS3, MAGOH, APPBP2, CCDC47, PDIA6, SND1, ZNF282, PSMD12, ASPM, SLC26A11, WASF2, DDX5, HIVEP3, TOB1, CRIP1, SMG8, PRKAR1A, SRP68, TRIM24, ST3GAL3, KIFAP3, COL9A3, NDUFS2, ATP5MJ, PARP1, CIT, CENPF, NUP133, ADGRB2, IFT172, SMC6, LIN9, MXRA8, TXNIP, ZNF281, GCN1, CHD4, NOL11, RGS4, EXOC4, EXOC8, CPSF3, ATP1A4, TPX2, POLR2L, CDK5RAP1, HADHA, EMILIN1, EDARADD, ARHGEF2, SIGIRR, MTR, CAMK2N1

Column: srep14364-s2.xls-S2B-Unnamed_0
Caption: Supplementary InformationSupplementary Tables S1, S2A, S2B, S3, S4
Genes (65): SERTAD4, VPS25, SCAND1, RC3H1, CAP1, H2AC20, TAGLN2, SLC9A8, TNFRSF25, CRYZ, ZNHIT1, H2AC18, LBH, KLHL9, GPRC5C, NASP, SNX7, PCNX2, SLC39A6, LSM12, SYF2, PGD, PDE4DIP, DUSP3, H2AC21, APH1A, SF3A3, MTPN, SLC30A3, DPYSL4, CD163L1, SCP2, MORN2, KIF2C, H2AC25, HIPK2, S100A4, ZRANB2, CCSAP, SMURF2, LRRC40, EIF2B3, WNT3, H4C14, MDM4, CCR10, ENO1, APLP2, SAMD11, ASH1L, ERBB2, ROCK2, S100A13, SLC2A1, JUN, TNFRSF1A, CNDP2, RRM1, EMC1, HSPA8, ME2, EFNA1, PABPC4, H2BC26, DNTTIP2
